Gene lists read by software from the paper's tables and supplementary files (Rummagene). Names were converted to human gene symbols, whatever the organism studied; row order is not kept.

Genes (8): MAGEB2, MAGEA10, VCX3A, MAGEA1, CT83, MAGEA3, MAGEC1, VCX
Column: cmar-10-2031.nxml--Genes; cmar-10-2031.nxml--Variables
Caption: and from 17.0% to 56.0%, respectively. MAGEA1 showed the highest frequency of CTA expression (**Table 3**)  Correlations between CTA expression and clinicopathological featuresMalen (%)MAGEA1NegativePositiveMAGEA3MAGEA10MAGEB2MAGEC1XAGE1KK-LC-1CTAG1A/BVCX1VCX3A

Paper: PMC6053259
